Gene lists read by software from the paper's tables and supplementary files (Rummagene). Names were converted to human gene symbols, whatever the organism studied; row order is not kept.

Genes (5): CXCL9, CCL5, IFNGR1, CXCL10, CXCL5
Column: ijbsv18p6035s1.pdf-1-Species
Caption: Supplementary figures and tables  Click here for additional data file

Genes (38): CCL1, CCL14, CXCL16, CXCL10, CCL8, CXCL14, CCL26, CX3CL1, CCL24, CCL28, CCL18, CCL21, CCL19, CXCL3, CCL5, CXCL9, CCL16, CCL11, CCL27, CXCL6, CCL3, CCL20, CCL15, CCL25, CXCL2, CCL4, CXCL12, CCL17, CCL2, CXCL1, CXCL17, CCL7, CCL22, CXCL11, CXCL13, CCL13, CXCL5, CCL23
Column: ijbsv18p6035s1.pdf-3-infiltrates
Caption: Supplementary figures and tables  Click here for additional data file

Genes (38): IL20, IL9, IL17C, IL16, IL31, IL18, IL1A, IL10, IL17A, IL1B, IL12A, IL17B, IL22, IL17D, IL12B, IL32, IFNL2, IL15, IL21, IL4, IL6, IL23A, IL19, IL27, IL3, IL2, IL26, IFNL1, IFNL3, IL24, IL13, IL11, IL7, IL33, IL5, IL17F, IL25, CXCL8
Column: ijbsv18p6035s1.pdf-4-infiltrates
Caption: Supplementary figures and tables  Click here for additional data file

Genes (9): TGFB2, TGFB1, TNF, CSF3, TGFA, IFNG, TGFB3, CSF2, CSF1
Column: ijbsv18p6035s1.pdf-5-IL34
Caption: Supplementary figures and tables  Click here for additional data file

Genes (36): IL36G, IL18, IL27, IL16, IL34, CSF2, TGFB3, IL1A, IL23A, TGFB1, CSF1, IL15, TGFB2, IL32, IL17C, TGFB1I1, IL20, CSF3, TNF, IL37, IL36A, IL6, IL24, IL33, IL17D, IL11, IL7, IL12A, IL1B, VEGFA, IL19, IL38, IL36B, VEGFC, VEGFB, TGFA
Column: ijbsv18p6035s1.pdf-6-Unnamed_0
Caption: Supplementary figures and tables  Click here for additional data file

Genes (25): CXCL5, CX3CL1, CCL2, XCL1, CCL26, CCL3, CXCL12, CCL25, CXCL9, CXCL10, CXCL11, CCL5, CCL24, CXCL2, CCL4, CXCL1, CXCL17, CXCL6, CXCL16, CCL17, CCL22, CXCL3, CXCL8, CCL28, CCL3L1
Column: ijbsv18p6035s1.pdf-7-Unnamed_0
Caption: Supplementary figures and tables  Click here for additional data file

Paper: PMC9682533
